Paper: PMC5932782
Source: Rummagene, which extracts columns of genes from supplementary tables. Genes are given as human symbols even where the study used another organism, and not in the table's order.

Column: 12881_2018_588_MOESM1_ESM.xlsx-Sheet1-Table_S1_Genes_related_to_thyroid_disorder
Caption: development, function, serum and cell TH transport and hormone synthesis was evaluated (Additional file **1**)  Table S1. Genes related to thyroid disorder. 50 genes related to thyroid development, function, serum and cell TH transport and hormone synthesis. (XLSX 30 kb)
Genes (50): TSHB NKX2-3 KDM6A IYD SLC16A2 PTRH2 TRIP12 UBR1 SLC5A5 PAX8 TRIP11 ALB THRB IRS4 SLC30A10 TPO SLC26A4 DUOX2 CDCA8 TSHR NKX2-1 NTN1 DIO1 FGF8 SALL1 TRH TBX1 DIO3 KMT2D JAG1 THRA TRHR FOXE1 NKX2-6 SECISBP2 SLCO1C1 DIO2 GLIS3 DUOXA2 SERPINA7 TTR HHEX PROP1 TG STAMBP RYR2 POU1F1 DUOX1 NKX2-5 IGSF1
